Source: Rummagene, which extracts columns of genes from supplementary tables. Genes are given as human symbols even where the study used another organism, and not in the table's order.

Genes (5): KLRK1, AFP, PROM1, BSG, GPC3
Column: fendo-13-918869.nxml--Antigen
Caption: in HCC. The latest clinical trials on CAR-T therapy for HCC is summarized in **Table 1**  Clinical trials in HCC using CAR-TGPC3EpCAMc-Met/PD-L1CEACD147CD133AFPNKG2D

Paper: PMC9452721
